Source: Rummagene, which extracts columns of genes from supplementary tables. Genes are given as human symbols even where the study used another organism, and not in the table's order.

Genes (11): ATF4, BACH1, CBX3, CHUK, DDIT3, FOS, HNF4A, HOXA3, MYC, NFE2L2, NFKB1
Column: antioxidants-14-01163.nxml-Table_3-Transcription_Factor

Paper: PMC12561508
